Paper: PMC9131684
Gene lists read by software from the paper's tables and supplementary files (Rummagene). Names were converted to human gene symbols, whatever the organism studied; row order is not kept.

Column: 13046_2022_2401_MOESM1_ESM.docx-0-Gene_Name
Caption: Briefly, the full-length TROY isoform1 (NM_0186**4**)  Additional file 1
Genes (233): ABHD5, ACTC1, ADAMTS18, ADD3, AK4, AKAP5, AMN, AMOT, ANKMY2, ANXA2, ANXA6, ARHGAP29, ARL2BP, ARL4C, ATP2B1, ATP5MJ, ATP6V0A1, ATP6V0D1, B4GALT1, BAMBI, BET1L, BIN1, BMP4, C11orf24, CA4, CAMK2D, CAMSAP3, CASP6, CCBE1, CD63, CD99, CDH1, CDK18, CDK2, CDKN1C, CGA, CLDN19, COL2A1, COLGALT1, CORO2A, CREB3, CST1, CTSE, CUBN, CYB5D1, CYBA, CYP19A1, CYP4X1, DACT1, DAP3, DDC, DENND1C, DENND2C, DGAT1, DHRS11, DLX5, DNAJC15, DOK4, DPP4, DPPA3, DUSP9, EAPP, EFHD1, EIF2B2, ELOB, ELOVL1, EPB41L3, EPO, EPOP, EPSTI1, ERGIC3, ERVFRD-1, ERVW-1, EXT2, FAM151A, FEZ2, FKBP11, FMO1, FOLR1, FREM2, FRZB, GABRP, GATA2, GATA3, GLB1, GLRX5, GNA11, GNPAT, GOLM1, GRHL1, GSN, GXYLT2, HAND1, HAPLN1, HLA-DRB1, HLA-DRB5, HOPX, HSPA12A, HSPB8, HYKK, IGDCC3, IGSF1, IHH, ISCA1, KANK4, KGD4, KLHDC8B, KRT18, KRT19, KRT7, KRT8, LCP1, LGALS16, LGALS2, LGALS3, LMF2, LRP2, LRPAP1, LYPD6, LYPD6B, MAGEH1, MAN2B1, MBD1, MDK, MGST3, MMP1, MOV10, MRPL55, MSX2, MUC15, MYL3, MYL4, MYLIP, MYO5B, NAALAD2, NEU1, NLRP7, NMUR1, NPM2, NR2F6, NRGN, OSBPL9, OVOL2, P2RY6, PAQR8, PCDH7, PCP4L1, PCSK1N, PEX13, PFDN5, PGF, PGM2, PIGY, PIGZ, PITX1, PITX2, PKP2, PNPT1, PRKCE, PRR13, PRR15, PRR9, PRSS12, PRTG, PSTPIP2, PYGB, QPRT, RAB4A, RER1, RILPL2, RMND1, RNPEP, RPL28, RSPO3, S100A10, S100A11, S100A13, S100A14, S100A16, SAR1A, SAXO6, SCAP, SCD5, SCOC, SCUBE3, SERPINI1, SESN3, SH3BGRL3, SH3KBP1, SLC22A6, SLC25A1, SLC2A11, SLC35A2, SLC43A2, SLCO4C1, SMAGP, SMTNL2, SOAT2, SOSTDC1, SP6, SPSB4, STEAP1, STS, SULF2, SURF4, SUSD2, SWI5, TAC3, TAFA4, TBX3, TCAF1, TECR, TESK2, TJP3, TMEM115, TMEM141, TMEM41A, TNFRSF19, TOE1, TRAPPC3, TSPAN18, TSPAN3, TUBB4A, TXNDC17, UBA5, UQCR10, VGLL1, VTCN1, WIPI1, WLS, XPNPEP1, ZNF552, ZNF703
